Paper: PMC11686224
Source: Rummagene, which extracts columns of genes from supplementary tables. Genes are given as human symbols even where the study used another organism, and not in the table's order.

Column: Table1.docx-1-Unnamed_0
Genes (9): CD274 CD27 BTLA TNFRSF14 TNFRSF18 IDO1 CD28 PDCD1LG2 CD80
